Paper: PMC7825356 (part 2 of 7)
Source: Rummagene, which extracts columns of genes from supplementary tables. Genes are given as human symbols even where the study used another organism, and not in the table's order.

Column: 8844261.f3.docx-19-SPHK2
Caption: Supplementary 3 Table S2: prediction results for hsa-miR-4443  Click here for additional data file
Genes (50): RAP1GAP2 DND1 C12orf56 UPK3BL1 UBXN6 R3HDML ZNF512B TGM2 KIAA1614 IL7R MAPK10 TULP4 ZNF649 KLHL3 ALPL GLIS2 ABCD4 ZNF71 TMEM151B CNP DNAJB12 TMEM168 TFAP4 CD22 TAS1R1 TMEM80 ULBP2 ZNF619 REEP6 FRYL ZNF784 ZNF737 POLR3F TREML2 OPA3 ANK1 MIXL1 TTC9 LHX3 TNFRSF10A CCDC24 ETFBKMT SLC46A1 GPR171 FLCN PPME1 DCP2 ATP6V1G2 PLOD1 MEP1A

Column: 8844261.f3.docx-19-LDAH
Caption: Supplementary 3 Table S2: prediction results for hsa-miR-4443  Click here for additional data file
Genes (52): PPM1G ZNF513 TMEM214 HADHA SLC5A6 EIF2B4 NCOA1 FKBP1B ITSN2 CIB4 POMC ASXL2 PRR30 KLHL29 CAD FAM228B ATAD2B ATRAID WDCP GAREM2 UCN DNMT3A DPYSL5 DTNB MAPRE3 PREB DNAJC27 KHK SLC35F6 ADCY3 SELENOI MPV17 GTF3C2 DNAJC5G ADGRF3 OTOF MFSD2B KCNK3 TDRD15 CENPA SLC30A3 CENPO CGREF1 EMILIN1 EFR3B APOB DRC1 PFN4 AGBL5 SNX17 KIF3C TP53I3

Column: 8844261.f3.docx-20-PCIF1
Caption: Supplementary 3 Table S2: prediction results for hsa-miR-4443  Click here for additional data file
Genes (51): USP19 TRERF1 CABP4 TUBB6 RILPL2 DHX40 YIF1B HRH4 NEDD1 SHLD1 SNN AP3S2 PPP2R3B HHAT TAF5L TSC22D1 CUEDC2 SSNA1 PVR SYNJ2BP ESPL1 GASK1B NES HOXC10 MCCC1 TNF TRMT9B GAL3ST4 FAM120AOS TKTL1 DNAJC5 RCVRN ERGIC1 IRGQ RBPMS CLSTN2 KCTD7 ZNF621 TIMM22 TRIM40 CASS4 CHRDL1 MTCL3 GPR157 CLU PRKCA TERT KCNE3 FRG2C GAB2 SFSWAP

Column: 8844261.f3.docx-20-NRBP1
Caption: Supplementary 3 Table S2: prediction results for hsa-miR-4443  Click here for additional data file
Genes (52): MEMO1 KRTCAP3 FOSL2 TRMT61B BABAM2 SLC30A6 SLC38A6 SRD5A2 VPS26C FTCDNL1 RHOJ TTC3 SNAPC1 CAPN13 HLCS WDR89 CCDC121 TRMT5 ZNF512 DYRK1A PCARE SUPT7L CLIP4 GCKR ALK HIF1A SIX6 SIX4 PPM1A CLDN14 EHD3 LCLAT1 SPAST XDH GALNT14 SATB2 DHRS7 WDR43 CHAF1B PIGP YPEL5 TOGARAM2 PPP2R5E IFT172 CDC50B LBH SPDYA RIPPLY3 CAPN14 SPATA31H1 GPN1 PPP1CB

Column: 8844261.f3.docx-21-DIXDC1
Caption: Supplementary 3 Table S2: prediction results for hsa-miR-4443  Click here for additional data file
Genes (51): TEX44 GPRIN2 DGCR8 ZCWPW1 METTL9 LRRC27 RPA2 TGFB1I1 LDLR CCDC25 APLN ZBTB37 HUS1 CBX6 NEIL2 LRRC15 FADS3 ZNF677 ZNF3 RASSF5 CALHM5 PAX4 CENPP MYH14 REEP2 AR POTEG LPAR6 DUSP22 CD6 TXNRD3 AACS ZFP62 SYT2 ACER3 KIAA1210 GLG1 SFRP5 SV2B TMOD3 WDR5B RNF185 CDK8 NOP2 STK38 MEF2B SYN3 HOXB3 EFTUD2 ZNF502 PLA2G2F

Column: 8844261.f3.docx-21-SGPP1
Caption: Supplementary 3 Table S2: prediction results for hsa-miR-4443  Click here for additional data file
Genes (52): RAB15 GARIN2 GPHN ZFP36L1 COX16 PPP1R36 CHURC1 AKAP5 SIPA1L1 RDH12 PLEKHH1 ACTN1 PLEKHD1 MTHFD1 PALS1 DCAF4 SYNJ2BP DCAF5 ZBTB25 SYNE2 TMEM229B SPTB RAD51B SLC39A9 GALNT16 DPF3 VTI1B GPX2 MED6 FNTB ESR2 ZBTB1 RDH11 ZFYVE26 EIF2S1 RGS6 SRSF5 ARG2 CHURC1-FNTB EXD2 ADAM20 TTC9 ERH SMOC1 PCNX1 SLC8A3 MAX ATP6V1D PLEKHG3 MAP3K9 FUT8 SUSD6

Column: 8844261.f3.docx-22-TNIP1
Caption: Supplementary 3 Table S2: prediction results for hsa-miR-4443  Click here for additional data file
Genes (50): SIPA1 POTEM SLC6A4 NACC2 GDPGP1 HTR3E NEURL4 PRR23E LTBP4 PCP4 AKAP5 TRAF1 NKAIN2 SLIT3 POLR2J2 GALP NRBP2 DCTPP1 WASF2 FAM193B FZD10 CD79B UNC80 MLLT1 GPR4 ONECUT2 UST SPRED2 SV2C KRTAP5-6 UNC13D FAF2 SV2A OSBPL7 CRYAA PIGA RPL27A DLGAP1 DGCR2 KCNH1 SREBF2 PROCR CDRT4 SIPA1L3 NFIX PPP1R15B ROBO4 ABRAXAS2 SULT1E1 SELENOV

Column: 8844261.f3.docx-22-ZFYVE1
Caption: Supplementary 3 Table S2: prediction results for hsa-miR-4443  Click here for additional data file
Genes (52): DLST JDP2 ESRRB NUMB PTGR2 TMEM63C RPS6KL1 TGFB3 POMT2 YLPM1 MIDEAS ERG28 LRRC74A RIOX1 BBOF1 VSX2 SYNDIG1L FAM161B ZNF410 NEK9 RBM25 DNAL1 ALDH6A1 PSEN1 VASH1 ACOT1 ACOT6 TMED10 EIF2B2 IRF2BPL LIN52 CIPC MLH3 NPC2 PAPLN ENTPD5 ZC2HC1C IFT43 PNMA1 ZDHHC22 BATF TTLL5 COQ6 PGF ANGEL1 FLVCR2 PROX2 AREL1 GPATCH2L FCF1 HEATR4 FOS

Column: 8844261.f3.docx-23-FCGR1A
Caption: Supplementary 3 Table S2: prediction results for hsa-miR-4443  Click here for additional data file
Genes (50): LZTS1 TCL1B SLX4 TMC8 GPR162 ZSCAN12 RNF122 ANKRD52 LTN1 SRXN1 FGFBP3 SZT2 SPSB1 C1QTNF6 AMER2 KHNYN SLC26A6 USP54 EPHX1 SREBF1 ZDHHC8 NUBP2 ABITRAM CRIPTO GPC1 DTWD2 AKAP19 SFTPA1 ERAS NTNG2 TMEM63C NYX BRF1 NDST1 PSD2 TMLHE WDR91 LBP FURIN GNL3L TLCD3A VOPP1 GLCCI1 CTTNBP2NL PPP3R2 HMOX1 BTBD7 DDX60L PRRT2 SLC38A11

Column: 8844261.f3.docx-23-GSTZ1
Caption: Supplementary 3 Table S2: prediction results for hsa-miR-4443  Click here for additional data file
Genes (52): GTF2A1 SPTLC2 CATSPERB GALC OCEL1 ABHD8 PPP4R3A TTC7B TDP1 TMEM38A TSHR ADCK1 TMED8 MYO9B NWD1 AHSA1 SIN3B CHGA RPS6KA5 NRDE2 GOLGA5 PTPN21 VIPAS39 KCNK13 SLC24A4 FOXN3 FBLN5 RIN3 F2RL3 TC2N STON2 USHBP1 NRXN3 NOXRED1 CPSF2 HAUS8 CCDC88C TRIP11 LGMN DGLUCY ISM2 SNW1 BABAM1 GPR65 CPAMD8 EML5 GPR68 DIO2 ATXN3 FLRT2 ALKBH1 EFCAB11

Column: 8844261.f3.docx-24-NT5C1A
Caption: Supplementary 3 Table S2: prediction results for hsa-miR-4443  Click here for additional data file
Genes (49): EPM2A IRAK3 XIRP1 SMYD4 PPP1R16B DUSP18 SRGAP1 CALHM2 DAPK3 HS3ST3B1 ST3GAL2 TMEM121B RPH3AL PRR12 SULT1A3 UBTD1 VGLL3 PHACTR1 UBE2L3 RASL12 MACO1 AK1 HAS2 SPNS2 NCOA2 NUAK2 NALF2 ACSS2 PAK6 TEF RHOBTB2 ZNF490 SPZ1 CHST10 FKBP10 APMAP SNPH RHOJ SPATS1 VIPR1 CNTNAP2 FAM222A SPINDOC C1orf116 APOC4 TRABD2B PGAM5 RASL10B PKIG

Column: 8844261.f3.docx-24-MRPL34
Caption: Supplementary 3 Table S2: prediction results for hsa-miR-4443  Click here for additional data file
Genes (52): TMEM59L ELL UPF1 PGPEP1 FKBP8 B3GNT3 CRLF1 DDA1 PIK3R2 SLC5A5 LRRC25 LSM4 SSBP4 UNC13A ARMC6 PGLS PLVAP KCNN1 MPV17L2 DDX49 IL12RB1 JUND COLGALT1 CCDC124 HOMER3 KLHL26 TMEM161A RPL18A NIBAN3 ANO8 REX1BD COPE IQCN TMEM221 GTPBP3 KXD1 UBA52 GDF1 SLC25A42 PDE4C SUGP2 CRTC1 SLC27A1 NXNL1 MAST3 ISYNA1 BORCS8 JAK3 CERS1 FCHO1 ARRDC2 RFXANK

Column: 8844261.f3.docx-25-RAB3B
Caption: Supplementary 3 Table S2: prediction results for hsa-miR-4443  Click here for additional data file
Genes (51): LCN6 POTEI SPOUT1 NFE2L1 KIF24 KCTD17 RD3 FAM90A26 TNFSF15 LEPROTL1 NDRG2 GOLGA7B RAP1GAP NMNAT3 HSPA6 KCNAB2 FAM89B INSC USP40 ATXN1L WNT9B NUTF2 OAF TCP11L2 AMFR UBE2S TVP23C-CDRT4 SLC39A13 SH3PXD2A TMOD2 MIDN ATP7B MTF1 GDPD5 FGF7 SULT1A4 ACTN1 TUBGCP6 ARPIN-AP3S2 GLIS3 RAB2B CRHR1 SUFU PNPLA3 NIT2 VPS36 TMEM248 PKNOX2 PFDN1 CNTN2 S100PBP

Column: 8844261.f3.docx-25-NR2C2AP
Caption: Supplementary 3 Table S2: prediction results for hsa-miR-4443  Click here for additional data file
Genes (52): ZNF730 ZNF254 ZNF724 YJEFN3 GATAD2A ZNF708 UQCRFS1 PBX4 ZNF99 ZNF93 ZNF738 ZNF681 TDRD12 TSHZ3 ANKRD27 ZNF492 C19orf12 ZNF506 ZNF208 ZNF536 ZNF486 ZNF626 URI1 HAPLN4 ZNF714 CILP2 ZNF429 GMIP RGS9BP ZNF66 DPY19L3 ZNF43 VSTM2B ZNF737 SUGP1 ZNF101 ZNF493 POP4 ZNF431 ATP13A1 ZNF728 ZNF726 ZNF507 ZNF14 ZNF85 CCNE1 ZNF100 ZNF253 PDCD5 ZNF682 NCAN LPAR2

Column: 8844261.f3.docx-26-CCDC177
Caption: Supplementary 3 Table S2: prediction results for hsa-miR-4443  Click here for additional data file
Genes (51): TRIM41 TOM1L2 AIF1L GTF3C4 WAS RNF38 EPN3 BHLHA15 EMID1 CEP170B SEC22C P2RX3 ALDH18A1 NXPH4 JMJD1C OTOS ZNF234 ZNF853 ABCA4 SRF ZPR1 SFXN3 CD99L2 TNFSF9 VCAN GLRX3 SALL2 CYP2F1 SIAH3 SH2D6 PABPC1L NCDN TAFA2 BMP8A CELF2 PKP2 RAB3IL1 EMP3 TBL3 MIDEAS INTS6L SMG7 FBLN1 WWP2 PRKCG ZNF266 LIF TPPP PALM DAW1 FBXO10

Column: 8844261.f3.docx-26-SLC7A9
Caption: Supplementary 3 Table S2: prediction results for hsa-miR-4443  Click here for additional data file
Genes (52): HAUS5 PDCD2L GAPDHS HCST ZNF792 KRTDAP NFKBID APLP1 PEPD GPI LSR PSENEN WDR88 CD22 KCTD15 FXYD5 CEP89 RBM42 ETV2 ZNF302 GPATCH1 PROSER3 LSM14A LGI4 UPK1A HAMP NPHS1 ZNF599 USF2 FFAR1 SCGB2B2 FXYD1 WTIP LRP3 GRAMD1A RHPN2 SLC7A10 SCN1B DMKN FAAP24 UBA2 GARRE1 PRODH2 CEBPA HPN FXYD3 MAG LIN37 ZBTB32 KMT2B ZNF181 KIRREL2

Column: 8844261.f3.docx-27-B3GNT7
Caption: Supplementary 3 Table S2: prediction results for hsa-miR-4443  Click here for additional data file
Genes (51): C1QTNF9 TMEM234 LCP1 CST8 URGCP-MRPS24 FBF1 PRMT8 SUPT4H1 MAP4K4 ANKRD45 PEX26 CBFA2T2 C2orf68 SH3BP2 SRP9 ZNF486 F2RL3 GRIK3 TMPRSS5 DGKD FAM177B C9orf57 CELF1 CCR7 MS4A14 KXD1 OSMR BMP8B PDE11A KIAA0513 TECPR2 RTEL1 ATP13A3 DOC2B HOXB6 UPF3A FNDC8 ATP5F1E KLHL21 ASRGL1 ITPKC SLC29A4 MYCL INTS6 NKX2-5 ERC1 MLLT10 TBL1X AKT1 ACSBG1 TTYH2

Column: 8844261.f3.docx-27-TYROBP
Caption: Supplementary 3 Table S2: prediction results for hsa-miR-4443  Click here for additional data file
Genes (52): VEZF1 SSBP2 ZNF565 C2orf66 OR4D1 TBCB STXBP4 CAPNS1 TOM1L1 ALKBH6 AKAP1 COIL DGKE HLF MMD WDR62 DEF8 ZNF566 OVOL3 TMEM100 PCTP NME1-NME2 MBTD1 TUBB3 COX11 NME2 GTF3C3 ANKFN1 SETD4 THAP8 SRSF1 KIF2B COX7A1 ZFP14 ZNF146 NOG HECW2 SCPEP1 CLIP3 ZFP82 EPX SPAG9 CCDC182 CHD7 MRPS23 CUEDC1 CCDC150 RUNX1 MSI2 CA10 TRIM25 ALDH3B2

Column: 8844261.f3.docx-28-RCSD1
Caption: Supplementary 3 Table S2: prediction results for hsa-miR-4443  Click here for additional data file
Genes (49): LRMDA UMODL1 CCSER2 CXCR3 HTR1D GUCY1A2 PHF21A NUDT10 DENND3 ZNF750 UAP1L1 RORB ERBB4 HCAR1 BIN3 KRT6B KCTD21 CYBC1 SARM1 SLC25A51 DNTTIP1 AGAP9 TEKTL1 PRKAR2A BEGAIN SYT3 GUCA1C POLR1G NKAIN4 HSD3B7 FICD ARHGEF5 GRK2 RAB22A EPB41L4A S1PR3 HS3ST4 FGD1 GATAD2A HLA-DQA2 ARL10 MTX3 VAC14 RTP1 PLEKHG4B CLDN2 ITGAL NT5E E2F2

Column: 8844261.f3.docx-28-MKS1
Caption: Supplementary 3 Table S2: prediction results for hsa-miR-4443  Click here for additional data file
Genes (50): LPO PPM1E SMG8 PTRH2 APPBP2 BRIP1 METTL2A TLK2 MAP3K3 ACE TBX2 CCDC47 CSH1 PRR11 CSHL1 TEX14 MPO TRIM37 KCNH6 TSPOAP1 BCAS3 DHX40 MED13 RPS6KB1 CYB561 GH1 CA4 GDPD1 EFCAB3 RNF43 SUPT4H1 TANC2 TBX4 MTMR4 CLTC GH2 PPM1D SEPTIN4 CSH2 TUBD1 HSF5 SMARCD2 INTS2 SKA2 STRADA CD79B RAD51C DDX42 LIMD2 HEATR6

Column: 8844261.f3.docx-29-PPP2R3A
Caption: Supplementary 3 Table S2: prediction results for hsa-miR-4443  Click here for additional data file
Genes (49): CCDC106 CHGA ENC1 DRC5 PMM2 SLC35F2 STOM KCNS2 DENND2B NID1 NUP214 EPN1 CLIP3 CLEC18A ACRBP KLHDC10 DMBX1 DDB2 GIMAP5 CNKSR1 KDSR FIBCD1 DAXX CYS1 FOXP1 OOSP2 GSS ZNF749 TNKS CC2D1B MTUS1 KPNA3 STON1 GNPNAT1 EVI5L TBC1D10A SETD5 TAP1 KIF6 XBP1 SLC25A43 DUS4L MSRB1 INHBB EPS8L3 TNFRSF11B KMO ZNF776 ST3GAL1

Column: 8844261.f3.docx-29-SCN4A
Caption: Supplementary 3 Table S2: prediction results for hsa-miR-4443  Click here for additional data file
Genes (52): PECAM1 NAT9 CD300LD CEP112 NOL11 PRKCA RAB37 HELZ RGS9 CD300A NHERF1 ICAM2 GPRC5C CD300LB COG1 ABCA10 CPSF4L AMZ2 DNAI2 GNA13 MAP2K6 SOX9 RPL38 SLC16A6 AXIN2 SMURF2 CEP95 GPR142 SLC39A11 CACNG4 ABCA5 ABCA8 KCNJ16 WIPI1 SDK2 CD300E PITPNC1 VCF1 KCNJ2 KPNA2 LRRC37A3 ARSG TTYH2 FAM20A ABCA9 APOH CD300LF PRR29 TEX2 MILR1 CACNG1 KIF19

Column: 8844261.f3.docx-30-NUP205
Caption: Supplementary 3 Table S2: prediction results for hsa-miR-4443  Click here for additional data file
Genes (49): SYT9 IGHMBP2 CXCL9 TSPAN4 CLCN2 GRB2 MAPK15 ADM2 SIGLEC6 GJA3 KNOP1 COPRS DLX1 JAKMIP3 ARFGAP1 TOR2A LAGE3 CNTNAP1 KLF17 FUT1 KCNG1 NOX5 GFOD1 FANCI ZNF471 ITGA6 ABHD6 KANK2 PPP1R1C GRK1 ZNF106 CHTF8 ANGEL1 MPZ RABGEF1 NBPF6 LIX1 PLEKHG5 LYSMD4 SESN2 DTX3L RBBP4 TBCD CAPN14 PELI3 NAB2 WIPF3 CCDC163 COL25A1

Column: 8844261.f3.docx-30-TMEM104
Caption: Supplementary 3 Table S2: prediction results for hsa-miR-4443  Click here for additional data file
Genes (51): GPATCH2 NUP85 USH1G ATP5PD KCTD2 MRPS7 GRIN2C MARK1 TATDN3 EPRS1 GGA3 IARS2 HLX GARIN4 C1orf115 JPT1 DUSP10 USH2A ZC3H11B RPS6KC1 PPP2R5A PROX1 RAB3GAP2 OTOP2 NSL1 ARMC7 SUMO2 ESRRG BPNT1 PACC1 ANGEL2 FDXR HHIPL2 MIF4GD HID1 RRP15 ATF3 FADS6 PTPN14 CENPF TGFB2 CASKIN2 CDR2L KCTD3 SLC25A19 GRB2 SMYD2 TMEM94 KCNK2 VASH2 OTOP3

Column: 8844261.f3.docx-31-ZNF286B
Caption: Supplementary 3 Table S2: prediction results for hsa-miR-4443  Click here for additional data file
Genes (49): PRDM9 DOT1L TLCD3B GARIN3 HOXA7 XKRX RCC2 OLFML2A KIF4A SNAP25 RGS12 GLYCTK LTB4R2 PRICKLE2 LIMS2 SF3A3 ZER1 FAM90A1 SUCO ARHGAP10 TBC1D3F CACUL1 KCNN3 PLEC LUC7L TMPRSS6 PRDM7 ATXN7L3B EPB41 LYRM9 FZD4 RAB5B HAUS5 DHDDS POLA1 NETO2 PRR30 CACNB3 TSPAN6 INPP5E DCUN1D1 ELF3 TBC1D3 HES5 PRKAA1 NUDT5 SYTL3 TIMP3 DIAPH1

Column: 8844261.f3.docx-31-TAF1A
Caption: Supplementary 3 Table S2: prediction results for hsa-miR-4443  Click here for additional data file
Genes (52): BROX WDR26 CNIH3 OBSCN CNIH4 GALNT2 URB2 CCDC185 ACTA1 NVL AIDA COQ8A H2AC25 C1orf198 SNAP47 CAPN8 RNF187 SUSD4 EPHX1 TP53BP2 ABCB10 NUP133 TAF5L MIA3 H3-4 SDE2 ENAH PGBD5 PSEN2 GUK1 IBA57 ARF1 FBXO28 CDC42BPA PYCR2 AGT TLR5 TMEM63A LEFTY1 CAPN9 FAM177B COG2 LBR TRIM11 LEFTY2 H3-3A WNT9A TRIM17 ITPKB MRPL55 LIN9 PRSS38

Column: 8844261.f3.docx-32-ZNF284
Caption: Supplementary 3 Table S2: prediction results for hsa-miR-4443  Click here for additional data file
Genes (50): ZFP36 CCDC141 HDAC11 ZNF195 GORAB GRIN2D SIGLEC10 SCN4A ACTN4 NFIA LMBR1 RTTN GCH1 ANAPC1 FOXD3 TMEM169 CLEC3A CEP162 SYPL2 PSMG4 LDAF1 SDR16C5 ZNF391 PKD2L2 PDZD2 SCD5 IL16 ADIPOR1 RAD23A CRTC3 ARL5C ADAMTSL1 PADI1 CHRNA2 MLEC TFPI MAP2K2 PGLYRP2 CNTNAP5 NIBAN3 ORM2 KRTAP19-1 GUF1 SLC34A1 HS6ST3 KCNV1 ORM1 FBXO48 LHX2 KCNQ1

Column: 8844261.f3.docx-32-TTC13
Caption: Supplementary 3 Table S2: prediction results for hsa-miR-4443  Click here for additional data file
Genes (52): SMYD3 HEATR1 DRC8 NTPCR SDCCAG8 SLC35F3 EGLN1 ERO1B TARBP1 GGPS1 MT1HL1 AKT3 NID1 B3GALNT2 AHCTF1 TSNAX GNG4 RGS7 KIF26B ZBTB18 EXOC8 COA6 DISC1 COX20 EDARADD CEP170 PCNX2 FAM89A GREM2 OPN3 CHRM3 SIPA1L2 FMN2 ARV1 LGALS8 MAP3K21 ACTN2 EXO1 SPMIP3 ZP4 MTR CNST CHML IRF2BP2 MAP10 RBM34 TRIM67 LYST MAP1LC3C FSAF1 CATSPERE KMO

Column: 8844261.f3.docx-33-TANC2
Caption: Supplementary 3 Table S2: prediction results for hsa-miR-4443  Click here for additional data file
Genes (51): ESCO2 PODN PKLR LPO DUSP28 WSB2 DCAF4 XRN1 FANCD2OS CLEC4E VPS33A RNF115 CTSB SIDT2 FHIP1A OSBPL5 ITPR2 POLR2E ENTPD1 DEDD2 EMILIN2 UNC5D PPM1A SMC1A KLHL29 FASTK FBXO31 DNAJC11 RIMBP3C B4GALT5 BNIP5 NUDT11 GPR156 UNC5B CS STARD4 COL4A3 HES4 UPK3A PDK4 ACVR1B FRRS1L CXCR1 HK1 NANOS2 SPOCK2 LSG1 XKR8 NCR3LG1 DENND2C NUDT3

Column: 8844261.f3.docx-33-ZNF695
Caption: Supplementary 3 Table S2: prediction results for hsa-miR-4443  Click here for additional data file
Genes (51): TRIM58 OR14A16 OR2G2 ZNF124 NUP42 KLHL7 DGKB MACC1 OR14A2 OR1C1 STK31 DNAH11 POLR1F STEAP1B BZW2 HDAC9 ITGB8 ANKMY2 ZNF496 IGF2BP3 TRA2A OSBPL3 OR2L13 GCSAML OR14K1 TWIST1 GSDME TSPAN13 ABCB5 SP8 OR2M5 OR2W3 CDCA7L IL6 OR2M3 ZNF669 MEOX2 FERD3L CCDC126 PRPS1L1 AHR OR2M2 RAPGEF5 GPNMB TMEM196 LRRC72 SP4 SNX13 CRPPA SOSTDC1 NLRP3

Column: 8844261.f3.docx-34-ACAD11
Caption: Supplementary 3 Table S2: prediction results for hsa-miR-4443  Click here for additional data file
Genes (51): RAB12 ZIC5 INO80C PAPPA LILRB4 BNIP2 MFN1 LRRC14 PURA SYT10 ADAMTS17 NAGK AMMECR1L ISY1-RAB43 NAV3 IMPDH1 SALL4 LPP FBXL20 SRSF11 ZIC3 STIMATE RPUSD1 MCC ZNF707 KCNJ2 ANKRD34A TMEM182 PXMP4 SPTBN2 BSN ZC3H4 ZNF652 ACTRT3 ADAM11 ANO7 DTHD1 PCDH7 SLC30A7 SLC9A2 PAPPA2 SETD1B PPP2R1A PEAR1 IYD CYP20A1 FGFRL1 TBR1 CAMK1D GARIN1A EMP1

Column: 8844261.f3.docx-34-CYCS
Caption: Supplementary 3 Table S2: prediction results for hsa-miR-4443  Click here for additional data file
Genes (50): NT5C3A AQP1 SNX10 ITPRID1 INMT RP9 HOXA2 HOXA13 HERPUD2 TRIL ZNRF2 ADCYAP1R1 MINDY4 DPY19L1 HOXA10 PDE1C CHN2 MTURN HOXA1 KBTBD2 LSM5 HOXA11 NOD1 HOXA3 HOXA7 CBX3 TBX20 FKBP9 CRHR2 AVL9 PPP1R17 PRR15 WIPF3 JAZF1 GHRHR CPVL TAX1BP1 CREB5 BMPER SKAP2 GGCT EVX1 HOXA9 BBS9 PLEKHA8 SPMIP4 SCRN1 FKBP14 NPSR1 EEPD1

Column: 8844261.f3.docx-35-ITPR3
Caption: Supplementary 3 Table S2: prediction results for hsa-miR-4443  Click here for additional data file
Genes (51): SEZ6 PRRG4 CPLX2 PAX8 SLC17A9 DPP6 POLR3H AQP2 EPHA8 RIMS3 CUX1 ZBTB34 RPH3A MPV17L HBP1 SNAP29 CPLX3 FOXC1 GGA3 DSEL CPSF7 NRCAM EXOC6B PHLDB1 NIBAN2 CAPN5 SLC13A5 LY86 SRRM4 MARCHF9 ADGRE2 SLC13A4 IFITM10 DPP8 SDC1 ABCB8 MDM2 SAMD1 KIF1A COQ8B GXYLT1 HLF CYTH3 SAMD9 ZFP36L1 MAST3 EFCAB14 ZCCHC14 SEL1L PIP4K2C TLR5

Column: 8844261.f3.docx-35-KIAA0895
Caption: Supplementary 3 Table S2: prediction results for hsa-miR-4443  Click here for additional data file
Genes (52): TNS3 MYL7 NME8 PSMA2 PPIA NPC1L1 MPLKIP POLD2 OGDH URGCP IGFBP1 STARD3NL YAE1 H2AZ2 MRPS24 GLI3 CDK13 TMED4 ANLN SUGCT RAMP3 GPR141 COA1 HECW1 ZMIZ2 FASTKD4 EPDR1 SFRP4 INHBA VPS41 PURB ELMO1 AEBP1 STK17A AOAH GCK UBE2D4 MYO1G AMPH IGFBP3 NUDCD3 SPDYE1 YKT6 DDX56 PKD1L1 CAMK2B POLM ADCY1 POU6F2 NACAD PGAM2 CCM2

Column: 8844261.f3.docx-36-TMPPE
Caption: Supplementary 3 Table S2: prediction results for hsa-miR-4443  Click here for additional data file
Genes (50): SPPL2A TJAP1 ZFAND3 FAAP100 SFTPB TUBB1 URGCP PSMB5 ZSCAN32 UBALD1 RSKR SLCO2A1 CHPF ZDBF2 IGLL1 PRKX RPL7L1 OTUD3 SPEF2 EEF2K ZNF286A RAD54L2 FCHSD1 IGFBP5 VXN ACSM1 CARM1 SMARCAD1 ADCY6 IFITM5 PSKH1 KRT80 GABRA4 FGF22 OAS1 APBB2 TAL1 SLC16A2 ARHGAP31 ABHD4 YBX3 HAGHL ZNF75A MMP11 AKR1C2 PGM5 IGFBP3 USP33 GAREM2 FLRT3

Column: 8844261.f3.docx-36-SUN3
Caption: Supplementary 3 Table S2: prediction results for hsa-miR-4443  Click here for additional data file
Genes (52): PGAM4 ATP7A GPR174 TMEM35A BRWD3 XKRX C7orf57 NOX1 FAM133A POU3F4 ATRX APOOL SYTL4 PCDH19 ZPBP ITM2A SRPX2 CHM PABPC5 HMGN5 TRMT2B DACH2 TGIF2LX RPS6KA6 IKZF1 TAF7L DIAPH2 ABCA13 SPMIP7 KLHL4 GRB10 MAGT1 CENPI UPP1 TSPAN6 TBX22 POF1B PCDH11X LPAR4 P2RY10 NAP1L3 CSTF2 FIGNL1 DDC DRP2 RPA4 SH3BGRL CDC14C TAF9B HDX PGK1 ARL13A

Column: 8844261.f3.docx-37-ELOVL5
Caption: Supplementary 3 Table S2: prediction results for hsa-miR-4443  Click here for additional data file
Genes (50): POFUT4 PACS1 ZNF667 PHC2 RRM2B CRY2 OXSR1 MAPK14 EIF3J SLC35F1 CTCFL GPRASP3 HIF1AN SLC6A20 RASD2 SLC22A7 ZNF92 NKX3-2 SRM RELCH FGFR1 TRIM14 TLR6 SYAP1 KAZALD1 LIMK2 TRIM65 PAQR4 CIC EYA1 SLC5A7 CLHC1 RFTN2 FIZ1 CLNK SLFN11 SPARC E2F1 CARD8 RAP2B SBF2 SCN8A FNTB ANKRD11 VDR TMED7-TICAM2 SNRNP70 SIRPA MED17 JADE2

Column: 8844261.f3.docx-37-BTK
Caption: Supplementary 3 Table S2: prediction results for hsa-miR-4443  Click here for additional data file
Genes (52): BEX5 NXF3 H2BW1 NUP62CL BEX2 COL4A6 TCEAL7 GPRASP3 ARMCX4 GLA SERPINA7 TEX13A RADX TCEAL3 FAM199X RPL36A VSIG1 CLDN2 TMSB15A ARMCX6 NXF2 PRPS1 TCP11X2 ARMCX5 PWWP3B TCEAL4 FRMPD3 ARMCX3 TSC22D3 RAB40AL MID2 NRK PLP1 SLC25A53 DNAAF6 RBM41 GPRASP2 MORC4 ARMCX1 ARMCX5-GPRASP2 NCBP2L H2BW2 BEX1 NXF2B PSMD10 BEX4 TCEAL8 ZCCHC18 ZMAT1 RIPPLY1 RAB9B COL4A5

Column: 8844261.f3.docx-38-MAMSTR
Caption: Supplementary 3 Table S2: prediction results for hsa-miR-4443  Click here for additional data file
Genes (51): DFFA RAB17 PAFAH2 FOXL2NB STING1 FRS2 CCDC78 KDM4E NIPSNAP3B SCARF1 LRRC3C LMO3 SYT6 CDR2 CRLF1 GINS2 STX5 TVP23A ZNF442 MXRA7 GCHFR DUSP7 CYP2S1 SLC5A1 ADARB2 ARHGEF39 XCR1 SF3A1 ORC2 DYM RASGRP4 SLC7A8 MYLK2 SUGT1 NATD1 LRRN1 KREMEN2 UTP25 HTR3D MRTFB PTK2 PLEKHA1 RAX COL28A1 BTBD3 ARK2N MAPDA CMTM3 ARL4C FRMD8 CYP4F3

Column: 8844261.f3.docx-38-IRS4
Caption: Supplementary 3 Table S2: prediction results for hsa-miR-4443  Click here for additional data file
Genes (51): KIAA1210 ATP1B4 CT47A12 CT47B1 ACSL4 KLHL13 CT47A11 SLC6A14 RHOXF2B IL13RA2 WDR44 ZBTB33 AMOT LHFPL1 NKRF TRPC5 LRCH2 GUCY2F DOCK11 TMEM255A RHOXF2 HTR2C SLC25A43 IL13RA1 PAK3 MCTS1 RHOXF1 LONRF3 CUL4B NKAP TRPC5OS CHRDL1 RTL4 CAPN6 LAMP2 STEEP1 CT47A10 SLC25A5 TMEM164 ALG13 PGRMC1 NXT2 DCX AMMECR1 CT83 RNF113A SERTM2 KCNE5 SOWAHD UPF3B RTL9

Column: 8844261.f3.docx-39-CIAO1
Caption: Supplementary 3 Table S2: prediction results for hsa-miR-4443  Click here for additional data file
Genes (51): PLEKHA7 TNFRSF13C ANKS1B CAV1 NBPF20 ESAM NPTX1 ACKR2 GRM6 PALD1 SHPK CEMP1 DLGAP4 EPG5 SFXN5 MUC20 MFHAS1 HACD3 PPP4C MYOCD SLC1A3 ZFP14 LDB3 CABP7 AKNA JOSD1 SLC22A5 TAF4B PSAPL1 RXFP3 ZC3H6 SLC30A4 CCDC180 WWOX HLCS TRPV1 DUSP8 HRH2 GDI2 FAM20B GAL3ST3 MGRN1 CCDC137 IL2RB OPRK1 A4GNT ZNF541 NEURL1B ELL MON1B HSD11B1L

Column: 8844261.f3.docx-39-CT47A9
Caption: Supplementary 3 Table S2: prediction results for hsa-miR-4443  Click here for additional data file
Genes (52): ELF4 HS6ST2 FRMD7 GRIA3 SMARCA1 SASH3 THOC2 CT47A4 PLEKHA7 ENOX2 CT47A7 STAG2 CT47A3 C11orf58 CT47A5 INSC XIAP CT47A2 NUCB2 TFDP3 DCAF12L1 SOX6 CCDC160 GPC4 GLUD2 ZDHHC9 PHF6 USP26 OCRL GPR119 MBNL3 CT47A1 CT47A6 XPNPEP2 OR13H1 TENM1 GPC3 DCAF12L2 ARHGAP36 PRR32 SLC25A14 ACTRT1 IGSF1 TEX13D TEX13C PIK3C2A RAP2C AIFM1 ZNF280C CT47A8 STK26 BCORL1

Column: 8844261.f3.docx-40-RAPGEF1
Caption: Supplementary 3 Table S2: prediction results for hsa-miR-4443  Click here for additional data file
Genes (52): TRABD2A DCTN5 SAMD4A SNIP1 MAP4 KMT2B WNK2 NUGGC HTT CELF5 TMEM87A GREB1 RARG SERPINE2 PCDHB6 TAP2 SYCP2L P2RY13 SLIT1 TDRD9 ALDOB NCOA7 ZNF70 CHST11 HIPK2 AXIN1 STEAP2 ZFP91 STC1 BARX1 CIMAP2 PNLIPRP3 FMNL1 SALL1 RNASEH2C PTPN14 MAFG THSD7A NBEAL1 SGSH TMEM63B TMEM81 BMAL2 H2AZ2 FBXO28 ASIC2 NRF1 PLXDC1 MYH10 BSDC1 AXDND1 SEC14L5

Column: 8844261.f3.docx-40-NCR3LG1
Caption: Supplementary 3 Table S2: prediction results for hsa-miR-4443  Click here for additional data file
Genes (52): LIN7C DCDC1 SPTY2D1 KCNA4 SLC5A12 BDNF DNAJC24 IMMP1L FANCF RCN1 TPH1 USH1C TMEM86A PRMT3 MRGPRX2 ZDHHC13 MYOD1 ABCC8 DBX1 MUC15 NELL1 ANO3 ARL14EP LGR4 NAV2 MISFA KIF18A PAX6 IGSF22 EIF3M CSRP3 PTPN5 SLC6A5 HTATIP2 KCNC1 SAAL1 UEVLD LDHC OTOG HPS5 SERGEF GTF2H1 LDHA SVIP ANO5 KCNJ11 CCDC34 LDHAL6A MPPED2 ELP4 LUZP2 WT1

Column: 8844261.f3.docx-41-CLIP2
Caption: Supplementary 3 Table S2: prediction results for hsa-miR-4443  Click here for additional data file
Genes (51): SLC14A1 ZBTB38 PFKFB1 USP27X PLXNB2 MCPH1 SMARCC2 TIRAP SKA3 PHYHIP AP5S1 TPM3 PCP4L1 SFTPA2 TNRC18 DLAT OPA1 KCNB1 SOX13 IL7 CYP27B1 FMN1 TATDN2 HOOK3 TAFA4 YOD1 ZMIZ1 TRAM2 KCNMB1 MICAL2 ACKR5 SERPINB9 HCCS MED13L TYRO3 ENPP1 HOXC6 TMCC1 HAND2 MMP16 ZNF773 ZBTB16 MARK2 SGSM2 ADH6 SLAMF6 CREBL2 RFTN1 TBC1D24 SNTA1 SNAPC5

Column: 8844261.f3.docx-41-PRRG4
Caption: Supplementary 3 Table S2: prediction results for hsa-miR-4443  Click here for additional data file
Genes (52): MAPK8IP1 RAG1 SLC1A2 PRDM11 DGKZ QSER1 SYT13 ABTB2 PAMR1 LRRC4C HIPK3 TRAF6 MDK CREB3L1 LMO2 PHF21A EXT2 SLC35C1 ACCS TP53I11 FREY1 AMBRA1 KIAA1549L CD44 TTC17 ELF5 RAG2 C11orf91 IFTAP ALX4 HSD17B12 COMMD9 TSPAN18 CHST1 APIP FBXO3 CAPRIN1 CD82 CRY2 TRIM44 FJX1 ZNF408 CD59 PRR5L ATG13 LARGE2 TCP11L1 DEPDC7 ARHGAP1 LDLRAD3 API5 EHF

Column: 8844261.f3.docx-42-FGFR3
Caption: Supplementary 3 Table S2: prediction results for hsa-miR-4443  Click here for additional data file
Genes (51): DNAH11 CALHM3 WLS EMC8 SUPT16H TSPAN9 UCK2 CSNK1G3 STARD5 AGXT PSG1 ACP5 SLC8A1 ARHGAP26 BRME1 APCDD1L PLEKHG3 TRIM33 AGO1 RAB8A LURAP1 LANCL1 ACAD9 ELAPOR1 BMP7 CLDN6 RFC2 SCAMP5 STIM1 KPNA1 DENND1C FCN2 NAA60 GRB10 HLA-DOA SLC16A4 P3H1 EIF2AK2 RGS19 SHC1 KLHL27 DPF1 ARHGEF19 MMP8 ZC3H7B KCTD14 ESR1 SLC9A9 CLIC6 CHD6 ALPP

Column: 8844261.f3.docx-42-F2
Caption: Supplementary 3 Table S2: prediction results for hsa-miR-4443  Click here for additional data file
Genes (52): LOC730098 NUP160 SPAG8 OR4C5 PACSIN3 SPATA31F1 SLC39A13 TLN1 VCP PTPMT1 NR1H3 FAM221B RUSC2 TMEM8B MYBPC3 AGBL2 RGP1 CIMIP2B PSMC3 CELF1 TESK1 IL11RA HINT2 FAM180B DNAJB5 ARHGEF39 ATOSB NPR2 PTPRJ MSMP SIT1 PHF24 GBA2 CREB3 CCL19 TPM2 UNC13B SPATA31F3 MADD SPATA31G1 SPI1 TRIM64C C1QTNF4 ACP2 TRIM49B STOML2 PIGO MTCH2 CA9 DDB2 ARFGAP2 CSTPP1

Column: 8844261.f3.docx-43-SEC16B
Caption: Supplementary 3 Table S2: prediction results for hsa-miR-4443  Click here for additional data file
Genes (51): SCN3B PLCG1 TPCN1 ZNF491 PNRC2 DIRAS1 DIAPH2 MMEL1 GABRA3 PNMA8B TADA2B RSBN1 FBXL22 TMEM201 CDH4 MAL CEACAM6 GAPVD1 UNC119 C5orf24 ATG16L1 ZNF23 CTIF OGFOD2 ADAMTS2 DLG3 VSTM2B RABIF NBPF4 BEAN1 SPOCK1 SURF4 DNAJB1 POLR1A GPR68 PDRG1 THRB FLT4 GPSM3 SGPP2 ZNF514 EDA2R LRFN4 MT1A NECTIN1 RAPGEF2 TPGS2 FGD3 WSCD1 ZC3H12D BCAP29

Column: 8844261.f3.docx-43-OR13J1
Caption: Supplementary 3 Table S2: prediction results for hsa-miR-4443  Click here for additional data file
Genes (52): CNTNAP3 ABHD17B PRKACG ALDH1B1 GRHPR ZBTB5 GNE C9orf85 HRCT1 SPATA31A3 RNF38 MAMDC2 TRPM3 KLF9 PABIR1 ZNF658 PIP5K1B ZCCHC7 EXOSC3 SPATA31A1 SLC25A51 ENTREP1 PGM5 FOXD4L6 TRMT10B DCAF10 FRMPD1 FXN SHB MELK C9orf57 GDA SMC5 CCIN PAX5 FOXD4L4 FBXO10 TJP2 CEMIP2 APBA1 OR2S2 CLTA FOXD4L5 PTAR1 SPATA31A5 FOXD4L3 SPATA31A7 GLIPR2 TMEM252 POLR1E SPATA31A6 SPAAR

Column: 8844261.f3.docx-44-TRIOBP
Caption: Supplementary 3 Table S2: prediction results for hsa-miR-4443  Click here for additional data file
Genes (51): CCDC61 RASAL1 NFATC1 MTR PPL ZNF805 MAFF PCBD2 RIMS4 POU3F3 ANPEP NOL4L ATOX1 CSPG4 UNC13A WASHC4 ZNF726 IGF2BP1 LPGAT1 ADCY5 GABPB2 GBF1 SERPINA1 PPP1R7 ZBTB42 SLC24A2 IRF4 AFF2 KLRC4 DOK6 GAN MAMLD1 ADRA2C AMER1 ZNF436 YPEL1 TSTD2 PITX1 KIRREL2 RASGEF1C CD84 ZNF629 ZKSCAN3 ZDHHC24 MFAP2 B3GALT1 FAM124A LYVE1 IL21R CSRNP3 CCDC40

Column: 8844261.f3.docx-44-ZFAND5
Caption: Supplementary 3 Table S2: prediction results for hsa-miR-4443  Click here for additional data file
Genes (51): SECISBP2 GNA14 HNRNPK UBQLN1 NMRK1 OMD GNAQ TMC1 CTSL SHC3 PCSK5 DIRAS2 C9orf40 RASEF CARNMT1 SLC28A3 ZNF484 PSAT1 DAPK1 TLE4 GOLM1 ANXA1 RORB BICD2 NTRK2 CDK20 AGTPBP1 FRMD3 PRUNE2 S1PR3 SPATA31D1 IPPK OGN QNG1 CEP78 KIF27 VPS13A ECM2 NXNL2 GCNT1 TRPM6 SPATA31E1 IDNK SPIN1 GADD45G SYK RMI1 NOL8 CENPP SEMA4D TUT7

Column: 8844261.f3.docx-45-SH2D5
Caption: Supplementary 3 Table S2: prediction results for hsa-miR-4443  Click here for additional data file
Genes (48): PROSER3 ANKRD34C TMEM25 CRTC1 L3MBTL4 CERS6 ARHGAP32 FBXO42 SH3BGRL2 BCORL1 NCMAP CABLES2 STK11 TMEM266 TBC1D30 RNPEPL1 SLC18B1 PPM1F BYSL PLCH2 MCHR1 ZNF570 NFAT5 CD34 ZNF213 GLI3 ERG IQSEC3 FAM168A ATP7A ATP6V1C1 PIP4P1 SPRED3 LPL TMEM259 EPHB2 EHD3 ZBTB7A NAA50 RBMX2 RNF220 CYP46A1 ZFHX4 NLE1 FYB1 PLXNA4 RIN3 FXN

Column: 8844261.f3.docx-45-FGD3
Caption: Supplementary 3 Table S2: prediction results for hsa-miR-4443  Click here for additional data file
Genes (51): VPS53 ZNF782 P2RX5 SHPK ERCC6L2 TRPV3 TDRD7 ITGAE FAM120A MYO1C FAM120AOS CRK ZNF510 FANCC ABR EMC6 TRPV1 HSD17B3 AOPEP FBP1 CTSV TMOD1 CDC14B CCDC180 WNK2 INPP5K TRARG1 ZZEF1 NINJ1 HASPIN TAX1BP3 SUSD3 TLCD3A NUTM2G PTCH1 SLC71A2 CYB5D2 ANKFY1 NUTM2F CAMKK1 PTPDC1 GLOD4 NCBP3 BHLHA9 BARX1 ATP2A3 GEMIN4 PHF2 CTNS CARD19 P2RX1

Column: 8844261.f3.docx-46-ZFHX2
Caption: Supplementary 3 Table S2: prediction results for hsa-miR-4443  Click here for additional data file
Genes (51): DNAAF10 DAG1 POC1B RPS15A SLC60A2 RILPL1 C3orf18 ADAM12 RNF144A SIM1 MMP17 MOV10 DDX6 UNC5C RANGRF RBM19 QPCTL FAIM2 TEX2 C1QBP MSTN IFT80 MBNL3 LRRC59 FRAT1 OXTR SYNE1 SNX10 CBS NEK8 TNFRSF12A RBFOX2 ANKRD12 GATB HAP1 ZNF765 TENT5B HMX2 ADD1 CD200R1 SLC12A8 CACNG4 SHE METTL15 VENTX PHF7 ACAN EIF2AK3 TNNI1 ELP1 CLIC5

Column: 8844261.f3.docx-46-UBE2G1
Caption: Supplementary 3 Table S2: prediction results for hsa-miR-4443  Click here for additional data file
Genes (52): MED11 PDCD4 WBP1L DUSP5 SLC68A1 GPAM ALOX15 PCGF6 RBM20 ACTR1A CXCL16 CNNM2 SMNDC1 NOLC1 CYP17A1 MXI1 NEURL1 INA COL17A1 GBF1 PSD NT5C2 TECTB CUEDC2 STN1 ADD3 SFXN2 GSTO1 GSTO2 ARL3 BBIP1 SLK PDCD11 SH3PXD2A ELOVL3 ARRB2 CALHM2 ATP5MK BORCS7 FBXL15 CALHM1 NFKB2 XPNPEP1 PELP1 TRIM8 ADRA2A SUFU MYBBP1A ITPRIP GGT6 SORCS3 SPNS3

Column: 8844261.f3.docx-47-KLF12
Caption: Supplementary 3 Table S2: prediction results for hsa-miR-4443  Click here for additional data file
Genes (50): ESPNL RAB11FIP4 GPD1 RTL6 NPY4R TBC1D13 ZBTB4 SLC35B1 NUP62 NYAP2 SLCO1A2 ARF1 SULT1C4 GOLM1 ALG1 ZC3H13 RBM8A CECR2 PRSS21 SLC35D3 BCL2 LYSET TEX261 ANP32A RAB32 FZD3 C17orf107 TTBK2 STOML1 PADI2 POLR2F HELZ2 APPBP2 USP42 MARCHF5 PTGES TKTL2 PPCDC H2AC12 ADGRG5 RND2 PTGDR2 PSMD8 MALL PREX2 RWDD1 SLC25A42 VAT1L PHF2 IFIT5
